Paper: PMC4334915
Gene lists read by software from the paper's tables and supplementary files (Rummagene). Names were converted to human gene symbols, whatever the organism studied; row order is not kept.

Column: 12864_2015_1278_MOESM2_ESM.xlsx-TS2_Asub_data-Unnamed_12; 12864_2015_1278_MOESM2_ESM.xlsx-TS3_Ddis_data-Unnamed_5
Genes (6): C2 C3 C4A C5 C6 C7

Column: 12864_2015_1278_MOESM2_ESM.xlsx-TS4_DDB_G_ID-Unnamed_1; 12864_2015_Article_1278.nxml--Unnamed_1
Caption: clusters and nearly half of the ortholog pairs belonged to different groups (C1–C3 vs. C**4**)  D. discoideum developmental genes with altered expression in A. subglobosumAsub0C4C6C8C5C1C2C3
Genes (5): C2 C3 C4A C5 C6

Column: 12864_2015_Article_1278.nxml--Unnamed_0
Caption: clusters and nearly half of the ortholog pairs belonged to different groups (C1–C3 vs. C**4**)  D. discoideum developmental genes with altered expression in A. subglobosumAsub0C4C6C8C5C1C2C3
Genes (5): C2 C4A C5 C6 C7
